Paper: PMC10121712 (part 38 of 38)
Source: Rummagene, which extracts columns of genes from supplementary tables. Genes are given as human symbols even where the study used another organism, and not in the table's order.

Column: 41467_2023_37437_MOESM18_ESM.xlsx-f_OPC_geneOverlaps-ADADvssAD
Caption: sAD, TREM2, and ADAD groups compared to controls (Supplementary Fig. 5 and Supplementary Datasets **15**)  Supplementary Dataset 15
Genes (2353): A2ML1 AAGAB AASS ABAT ABCA10 ABCA12 ABCA2 ABCA5 ABCA7 ABCA8 ABCA9 ABCC1 ABCC5 ABCG2 ABHD11 ABHD12 ABHD12B ABHD14A-ACY1 ABHD17C ABHD3 ABHD6 ABHD8 ACACB ACAP2 ACAT1 ACAT2 ACBD5 ACCS ACKR4 ACP7 ACSBG1 ACSL1 ACSL3 ACSL6 ACSM6 ACTR3B ACTR5 ACVR1B ACVR1C ACVR2A ADA ADAM10 ADAM28 ADAM33 ADAMTS16 ADAMTS17 ADAMTS4 ADAMTS7 ADAMTSL3 ADAP1 ADAP2 ADARB1 ADCY1 ADCY3 ADCY6 ADCY7 ADCY9 ADGRB1 ADGRE2 ADGRF3 ADGRG1 ADGRG2 ADGRV1 ADHFE1 ADISSP ADK ADPRHL1 AFAP1 AFMID AGAP1 AGAP3 AGAP4 AGL AGMO AGTRAP AHI1 AHNAK AHSA1 AJM1 AK3 AK4 AK5 AK9 AKAP13 AKAP6 AKAP7 ALDH18A1 ALDH1A3 ALDH5A1 ALDH8A1 ALG6 ALK AMDHD1 AMER2 AMOTL2 AMPD3 AMY2B ANAPC16 ANGPT1 ANGPTL1 ANK3 ANKDD1A ANKH ANKIB1 ANKLE1 ANKRD13C ANKRD17 ANKRD18A ANKRD29 ANKRD36 ANLN ANO4 ANO5 ANP32A ANP32E ANXA7 AOAH AOC2 AP1G2 AP2A1 AP2B1 AP4S1 AP5M1 AP5S1 APBB1IP APBB2 APCDD1 APH1B APLP1 APOD APOLD1 APTX ARB2A ARC ARFGEF3 ARHGAP10 ARHGAP20 ARHGAP23 ARHGAP24 ARHGAP31 ARHGAP32 ARHGAP35 ARHGAP5 ARHGAP6 ARHGEF17 ARHGEF37 ARHGEF38 ARHGEF4 ARK2C ARL13B ARMC2 ARMC8 ARMCX1 ARMCX3 ARMCX4 ARMH3 ARNT ARNT2 ARRDC1 ARRDC2 ARSL ARVCF ASAH1 ASB16 ASB8 ASCC2 ASIC4 ASIP ASL ASPA ASPN ASPSCR1 ASXL1 ATAD1 ATAD3C ATCAY ATG16L2 ATG2A ATG2B ATG4C ATM ATP11A ATP12A ATP13A3 ATP13A4 ATP1A1 ATP1A2 ATP1B2 ATP2B2 ATP2B3 ATP2C1 ATP6V1E2 ATP7B ATP8A1 ATP8A2 ATRAID ATRX AUTS2 AXDND1 AXL B2M B3GALNT1 B3GALT6 B3GAT1 B4GALT6 BAAT BABAM2 BACH1 BAG2 BAG3 BANK1 BANP BASP1 BBOF1 BBS7 BCAR1 BCAS1 BCAS4 BCL11B BCL2 BCL2L13 BCL2L14 BCL2L2 BCL9 BCLAF1 BCO1 BCR BEND4 BEST3 BET1 BID BIN1 BIRC3 BLM BLNK BLVRA BMI1 BMPER BMPR1B BMPR2 BNC2 BOK BORA BPHL BRAF BRD10 BRINP1 BRINP2 BRMS1L BTBD17 BTBD18 BTBD3 BTN3A1 C10orf90 C12orf42 C12orf56 C12orf75 C17orf58 C1QTNF7 C1orf105 C1orf21 C2 C21orf91 C2CD4C C2orf69 C3orf18 C3orf49 C4BPA C4orf51 C5AR1 C9orf153 CA14 CA2 CACHD1 CACNA1C CACNA1G CACNA2D1 CACNA2D3 CACNG4 CACNG5 CACYBP CADM4 CADPS2 CALCB CALM1 CALN1 CAMK1D CAMK2N1 CAMK4 CAMKV CAPN1 CAPN10 CAPZA1 CARD11 CARD19 CARMIL1 CARMIL2 CASKIN2 CASP4 CASS4 CAST CAV3 CAVIN1 CBLB CBR3 CBR4 CBY3 CCDC107 CCDC117 CCDC13 CCDC134 CCDC146 CCDC184 CCDC196 CCDC22 CCDC32 CCDC39 CCDC57 CCDC88A CCDC88B CCDC88C CCM2 CCNA2 CCNC CCNE1 CCNI2 CCNP CCNYL1 CCP110 CCT4 CCT6B CD163L1 CD200 CD22 CD247 CD320 CD44 CD46 CD55 CD59 CD74 CD86 CD96 CDC14A CDC42EP2 CDH1 CDH18 CDH3 CDH4 CDH8 CDIN1 CDK18 CDK5RAP1 CDK7 CDKL1 CDO1 CECR2 CEL CELSR3 CENPB CEP43 CEP57 CEP78 CERS6 CFAP119 CFAP161 CFAP210 CFAP263 CFAP299 CFAP36 CFAP53 CFAP69 CFLAR CGREF1 CHCHD3 CHD5 CHID1 CHKB CHORDC1 CHP1 CHST11 CHST12 CHST14 CHST7 CHST8 CHTF8 CIAO3 CIB2 CKMT1A CKS2 CLASP1 CLCA4 CLDN10 CLDN15 CLDN16 CLDN20 CLDN9 CLDND1 CLEC14A CLEC20A CLGN CLK1 CLMN CLSTN3 CLTCL1 CLYBL CMBL CMC2 CMKLR1 CMPK2 CMTM3 CMTM8 CNDP1 CNIH1 CNIH3 CNKSR1 CNOT12 CNOT2 CNST CNTN2 CNTNAP3 CNTNAP4 COA1 COG7 COL14A1 COL21A1 COL24A1 COL25A1 COL4A1 COL4A2 COL4A4 COL4A5 COL5A1 COL6A6 COL7A1 COLGALT2 COMMD1 COPG1 COPG2 COQ10A COQ8B CORIN CORO2A CORO2B COTL1 COX19 COX5A CPAP CPB1 CPEB1 CPED1 CPHXL CPLANE1 CPM CPO CPOX CPSF4 CPT1A CRACD CRB2 CREB3L1 CREBL2 CREBRF CREBZF CREM CRLS1 CRYAB CRYBG3 CRYZ CS CSF1R CSF2RA CSF3R CSGALNACT1 CSNK2A2IP CSPG4 CSTF2 CTDSPL2 CTH CTNNA3 CTNND1 CUX2 CWF19L2 CXCL17 CXCR4 CXXC1 CXXC4 CYB5D2 CYBA CYP2E1 CYP2R1 CYP39A1 CYRIA DAAM2 DAB1 DAG1 DAGLA DALRD3 DAP DAPK1 DARS2 DBNDD1 DCAKD DCBLD1 DCDC2 DCHS1 DCLK2 DCT DCUN1D1 DDAH2 DDHD1 DDN DDOST DDX17 DDX25 DDX31 DDX3Y DDX60 DECR1 DEF8 DENND1B DENND2B DENND6A DEPDC1B DERA DGKG DGKH DGKI DHDDS DHODH DHRS13 DHRS3 DHTKD1 DICER1 DIMT1 DIP2B DIPK2B DIXDC1 DKK2 DLG1 DLGAP4 DLK2 DLL3 DLST DMAC2L DMGDH DNAAF10 DNAAF2 DNAH11 DNAH12 DNAH2 DNAI7 DNAJA1 DNAJA4 DNAJB1 DNAJB2 DNAJB6 DNAJC19 DNAJC6 DNAJC9 DNASE1L2 DNASE2 DNM1L DNTTIP1 DOC2A DOC2B DOCK10 DOCK4 DOCK8 DOHH DOLK DPCD DPF3 DPP6 DPY19L3 DPYD DPYSL2 DPYSL3 DPYSL5 DRC3 DRC9 DSC2 DSE DTD1 DTHD1 DTX1 DTX2 DTX4 DUSP1 DUSP18 DUSP4 DUSP6 DYNC2I1 DYNC2I2 DYNC2LI1 DYNLL1 DYNLL2 DYNLRB2 DYSF DZIP1 EBF4 EBP EBPL ECI1 EDA2R EDDM13 EEF1D EEF2K EEFSEC EEIG1 EFEMP1 EFHD1 EHBP1L1 EID2B EIF2AK3 EIF3L EIF4ENIF1 EIF5 EIPR1 ELAVL3 ELMO1 ELOVL1 ELOVL7 EMC7 EMID1 EMILIN2 EML4 EML6 EMP2 EMP3 ENDOG ENO1 ENOX1 ENPP2 ENPP6 ENTPD1 ENTPD3 ENTPD7 ENTREP2 EP300 EPB41L1 EPB41L2 EPB41L4A EPB41L5 EPC1 EPCIP EPHB2 EPHX2 EPM2A EPS15 EPX ERC2 ERCC2 ERCC6L2 ERG ERG28 ERMARD ERMN ESRRA ETFA ETS1 ETV4 ETV5 ETV6 EVC2 EVI2A EVI2B EWSR1 EXOC6 EXTL2 EXTL3 EYA4 FA2H FAAP100 FAM107B FAM110B FAM120B FAM124A FAM151A FAM162A FAM169A FAM171A1 FAM171A2 FAM174A FAM178B FAM184A FAM20A FAM229B FAM241A FAM47E FAM90A1 FANCB FANCD2 FANCL FANCM FAP FAR2 FARP1 FAT1 FAT2 FAT4 FBLIM1 FBXL13 FBXL2 FBXL7 FBXO22 FBXO32 FBXO44 FBXW7 FCGBP FCHO1 FCHSD1 FDXR FEZ2 FGD1 FGF9 FGFBP3 FGFR2 FH FHDC1 FHOD3 FICD FKBP10 FKBP4 FKRP FLI1 FLNC FLVCR1 FMNL1 FMO2 FNBP1 FNDC10 FNDC5 FNDC7 FOCAD FOLH1 FOXP2 FOXRED2 FPGS FREM2 FRK FRMD4A FRMD4B FRMD5 FRYL FSIP2 FSTL5 FUBP1 FUT2 FUT8 FXR1 FZD6 FZD9 GAB3 GABBR1 GABRG1 GABRR1 GAD1 GADD45A GAGE10 GAL3ST4 GALNT18 GALNT6 GAREM1 GAREM2 GAS7 GATAD1 GBA1 GBF1 GCA GCNA GCNT7 GDAP1L1 GDPD1 GDPD3 GEM GFRA1 GGCT GHR GIPC2 GJA1 GJC2 GK GK5 GKAP1 GLA GLDC GLDN GLI3 GLIPR1L1 GLIS1 GLMP GLRX3 GLS2 GLT1D1 GLT8D1 GLTP GMPPA GNAI1 GNAL GNAO1 GNE GNG4 GNG7 GNRHR GOLGA6L7 GOLGA6L9 GORASP1 GORASP2 GPANK1 GPAT3 GPATCH4 GPC2 GPC6 GPCPD1 GPD1L GPD2 GPI GPLD1 GPM6B GPR137B GPR157 GPR176 GPR37 GPR37L1 GPR82 GPRASP3 GPRC5B GPRC5C GPSM2 GPX7 GRAMD1B GRAMD1C GRB2 GREB1L GREM1 GRHL1 GRID2IP GRIK1 GRIN1 GRIN2C GRK6 GRM3 GSAP GSDME GSTCD GSTM3 GSTM4 GSTT2B GTF2H3 GTF3C3 GXYLT1 GXYLT2 GYG1 GYS2 H2AC6 H2BC18 H2BC21 H4C5 H4C8 H6PD HAAO HAPLN1 HBS1L HCLS1 HDDC2 HEATR5B HECW1 HEG1 HEPN1 HERC4 HERC6 HES1 HES6 HEXB HFM1 HHAT HHIP HHIPL1 HIBCH HIF1A HINT2 HIP1R HIPK2 HIVEP2 HK2 HLA-B HLA-C HLA-F HMG20A HMGB1 HNRNPA1L2 HNRNPA2B1 HOMER1 HPN HPS3 HR HRH3 HRH4 HS2ST1 HS3ST4 HS3ST5 HS6ST2 HS6ST3 HSCB HSD17B1 HSD17B12 HSD17B14 HSDL2 HSF2BP HSP90AA1 HSPA13 HSPA1A HSPA1B HSPA1L HSPA4 HSPA4L HSPA9 HSPB1 HSPB8 HSPB9 HSPD1 HSPE1-MOB4 HSPH1 HTATIP2 HTRA1 HUNK HVCN1 HYAL1 HYCC1 IAH1 IBTK ICA1 ID3 IFFO2 IFI27L1 IFI6 IFNGR2 IFT25 IFT27 IFT46 IFT70A IFT81 IGFBP2 IGFBP5 IGLON5 IGSF21 IGSF6 IKZF1 IL10RA IL13RA1 IL17RC IL17RE IL1RAPL1 IL27RA IL3RA IMMP1L IMMT INF2 INHA INHBB INO80D INPP5A INPP5D INPPL1 INTS6L IP6K2 IPMK IPO13 IQCH IQCJ-SCHIP1 IQCK IQGAP1 IQSEC2 IQUB IRAG1 IRAK3 ISYNA1 ITGA2 ITGA6 ITGA8 ITGA9 ITGB3BP ITPKC ITPR2 ITPRID1 ITPRID2 ITSN2 IVNS1ABP IWS1 JAK1 JAM3 JDP2 JMJD6 KALRN KANSL1L KAT2B KATNBL1 KBTBD4 KCMF1 KCNA1 KCNAB2 KCNAB3 KCNC1 KCNC4 KCNH3 KCNIP1 KCNJ13 KCNJ16 KCNJ2 KCNMA1 KCNMB2 KCNN3 KCTD1 KCTD12 KCTD15 KCTD16 KDM1A KDM5A KDM5B KEL KIAA0930 KIAA1217 KIAA1549L KIF14 KIF1A KIF6 KIF9 KIFBP KIFC2 KIRREL3 KIZ KLHDC8A KLHDC9 KLHL21 KLHL27 KLHL28 KLHL5 KLHL6 KLHL7 KLK14 KLK6 KLRD1 KPNA3 KRABD3 KSR2 KTN1 L3MBTL4 LAMB2 LAMC1 LAMP2 LARP7 LCA5L LCLAT1 LCOR LDHAL6A LDLRAP1 LEKR1 LFNG LGALSL LGR4 LGR5 LHFPL2 LHFPL3 LIG3 LIMA1 LIMCH1 LIMK1 LIN52 LINC02210-CRHR1 LIPA LIPH LLGL1 LLPH LMBRD1 LMLN LMNB1 LMO1 LMO2 LMTK1 LMTK2 LNP1 LNX1 LNX2 LOXL3 LPAR1 LPAR6 LPCAT2 LPL LRFN2 LRFN3 LRIG3 LRP2 LRP8 LRRC1 LRRC19 LRRC20 LRRC28 LRRC49 LRRC63 LRRC69 LRRC75B LRRC8A LRRC9 LRRN2 LRTM3 LSAMP LSM5 LSMEM2 LUC7L LVRN LY6H LY86 LYPLA1 LYSMD2 MAFK MAG MAGED1 MAGI2 MAIP1 MAL MAN1B1 MAN2A1 MAN2B2 MANSC1 MAOA MAP1A MAP2 MAP2K4 MAP3K1 MAP3K13 MAP3K7 MAP3K9 MAP4K4 MAP7 MAPDA MAPK12 MAPK7 MAPK8 MAPRE2 MAPT MASP1 MAST2 MAST3 MATN1 MAZ MB21D2 MBP MBTPS1 MBTPS2 MCF2L2 MCM9 MCUR1 MDH1 MDH2 MDK ME3 MED12L MED14 MED8 MED9 MEGF10 MEGF11 MEGF9 MEIS1 MET METRNL METTL15 METTL22 METTL24 METTL2B METTL3 MFAP3L MFN1 MFSD12 MFSD8 MGAT2 MGME1 MGST1 MGST3 MIA2 MIB1 MICAL3 MID1IP1 MIF4GD MKNK1 MKNK2 MKS1 MLC1 MLKL MLX MLXIPL MLYCD MMAB MMD2 MND1 MOBP MOSPD3 MPG MPHOSPH8 MPHOSPH9 MPP1 MPPED1 MPPED2 MREG MROH6 MROH9 MRPL11 MRPL15 MRPL2 MRTFB MSH3 MSH4 MSR1 MT-ATP8 MT-ND1 MT-ND2 MT-ND3 MT-ND4 MT-ND5 MT1E MT1X MT3 MTARC1 MTF2 MTHFD1 MTHFD2L MTM1 MTMR3 MTMR4 MTR MVB12B MVK MX1 MXRA7 MYH10 MYL11 MYLK4 MYO16 MYO1D MYO1E MYO3A MYO5B MYO7A MYO9A MYOF MYOM1 MYOM2 MYRF MYT1 NAA16 NAA40 NAAA NAALAD2 NAGLU NALF1 NANP NANS NAT14 NAV2 NAXE NBN NBPF11 NBPF15 NCAM1 NCEH1 NCK1 NCKAP1L NCKAP5 NCOA7 NCOR1 NCR3LG1 NDE1 NDFIP1 NDN NDP NDRG1 NDRG2 NDRG4 NDUFS8 NEBL NEDD4L NEDD9 NEFM NEK5 NEK8 NEMP2 NES NET1 NETO2 NEURL2 NEXMIF NFASC NFATC3 NFIX NFKBIZ NHS NICOL1 NID1 NIM1K NIN NINJ2 NIPAL2 NIPSNAP1 NIPSNAP2 NIPSNAP3B NIT1 NIT2 NKAIN1 NKAIN2 NKAIN4 NKAPL NKX6-2 NLGN4Y NLN NLRP7 NLRX1 NMD3 NME5 NMNAT2 NNT NOA1 NOL10 NOMO2 NOP56 NOTCH2 NOXA1 NPC1L1 NPDC1 NPHP4 NPIPB11 NPIPB13 NPL NR3C2 NRG2 NRSN2 NRXN3 NSF NSG1 NSUN3 NSUN7 NT5DC1 NT5M NTM NTN1 NTN4 NTRK3 NUDT13 NUDT19 NUF2 NUMB NUP133 NUP58 NUPR1 NVL NXPE3 OBSL1 OCRL ODAD3 ODF2 OGFOD1 OGFOD3 OGFR OGN OIP5 OLFM2 OMD OR7C1 ORAI3 OSBPL3 OXCT1 OXR1 P2RX7 P3H1 P3H3 P3H4 PABPC5 PACRG PACS2 PAH PALM2AKAP2 PAM PAMR1 PAN3 PANX1 PANX2 PAPOLA PAPPA PAPPA2 PAPSS2 PAQR7 PARVA PARVG PCBD2 PCDH10 PCDH12 PCDH9 PCDHB4 PCDHB9 PCDHGA1 PCED1A PCED1B PCF11 PCGF1 PCGF2 PCGF5 PCM1 PCMTD2 PCNX2 PCOLCE2 PCP4 PCP4L1 PCSK1N PCTP PDE10A PDE1A PDE1C PDE4B PDE5A PDE6C PDE8B PDIA2 PDK3 PDLIM3 PDP1 PDSS1 PDZRN3 PEA15 PEBP4 PECR PELI3 PEMT PEX10 PEX11A PEX14 PEX7 PGAP3 PGD PGM1 PHACTR2 PHF20L1 PHKA1 PHLDB3 PHLPP2 PI16 PIAS3 PICALM PID1 PIEZO2 PIGO PIGU PIGX PIK3CD PIK3IP1 PIK3R5 PILRA PINK1 PINLYP PIP5K1B PIPOX PITPNA PJVK PKD1 PKN2 PLA2G4A PLAAT3 PLAG1 PLAT PLCB2 PLCE1 PLCH2 PLCL1 PLD1 PLEKHA1 PLEKHA2 PLEKHA4 PLEKHA7 PLEKHF1 PLEKHG2 PLEKHG4B PLIN2 PLIN5 PLN PLOD1 PLOD3 PLP1 PLPP3 PLS3 PLXDC2 PLXNA4 PLXND1 PNLDC1 PNMA6A PNMA8C PNO1 PNP PNPLA3 PNPLA8 POFUT2 POFUT4 POGLUT3 POLG2 POLK POLL POLR1B POLR2D POLR3F POM121 POP1 POU2AF1 POU6F1 POU6F2 PP2D1 PPARGC1A PPAT PPEF1 PPID PPIE PPIH PPIL1 PPIL6 PPP1R12B PPP1R14C PPP1R16A PPP1R2 PPP1R9A PPP2CB PPP2R2A PPP2R5D PPP3CB PPP3CC PPP4R1 PPP4R2 PPP4R4 PPP6R2 PPT1 PRAM1 PRDM5 PRDM6 PRDX4 PRIMA1 PRIMPOL PRKAA2 PRKAB2 PRKAG2 PRKCA PRKCSH PRKG1 PRKN PRLR PRMT2 PRMT3 PRMT7 PRMT9 PROCR PROM1 PROS1 PRPS2 PRR18 PRR5L PRR7 PRRC2C PRSS51 PRTG PRUNE2 PRXL2B PSD2 PSD3 PSMB9 PSMC2 PSMD13 PSME3 PSMG4 PSPN PTAR1 PTBP3 PTCH2 PTCHD4 PTDSS1 PTGES3 PTGFRN PTGR1 PTP4A3 PTPN6 PTPN9 PTPRC PTPRG PTPRK PTPRN2 PTPRQ PTPRT PUM2 PXDN PXDNL PXK PXYLP1 PYCR3 PYGL PYM1 PYROXD2 QDPR QPCTL QPRT QRICH2 QSOX1 R3HDM1 RAB11A RAB15 RAB1A RAB20 RAB26 RAB2B RAB34 RAB39A RAB5A RAB8B RAB9B RABGAP1L RALB RAMP1 RANBP10 RAPGEF1 RAPGEF2 RAPGEF3 RAPH1 RARG RARRES1 RASAL1 RASGRF1 RASGRF2 RASGRP3 RASSF4 RBBP7 RBFOX2 RBL2 RBM43 RBM44 RBM45 RBM4B RBMS1 RBMS2 RBMX RBPJ RCAN3 RCBTB1 RCN3 RCOR1 RECK RECQL4 REDIC1 REEP2 RELL2 RELN RENBP REP15 REPS1 REV3L REX1BD REXO5 RFTN2 RGP1 RGPD1 RGS12 RGS19 RGS2 RGS22 RGS3 RGS6 RGS7 RHBDL1 RHBDL3 RHCG RHOBTB1 RHOBTB2 RHOJ RIC1 RIF1 RIGI RIMKLA RIMKLB RIMS3 RIPOR2 RITA1 RMC1 RMDN2 RMDN3 RMI1 RMND5B RMP64 RNF115 RNF121 RNF130 RNF135 RNF144A RNF157 RNF169 RNF216 RNF220 RNF34 RNF41 RNF6 RNPEP RORA RPL13A RPL22L1 RPL27 RPL28 RPL36 RPLP1 RPLP2 RPN1 RPRD2 RPRML RPS11 RPS6KA1 RPS6KA5 RRAD RRAGA RREB1 RRM2B RSRP1 RTN4 RTN4IP1 RTN4RL1 RUFY3 RUNX1 S100A16 S100PBP S1PR5 SAMD12 SAMSN1 SAMTOR SAP25 SBF2 SCAI SCAP SCFD1 SCG5 SCIN SCMH1 SCML1 SCN11A SCPEP1 SCRG1 SCRN2 SDC4 SDCBP2 SDHAF4 SEC14L5 SEC24D SEC31A SECISBP2L SELENON SELPLG SEMA3C SEMA4B SEMA4D SEMA4G SEMA5B SEMA6C SEMA6D SENP2 SEPHS2 SEPTIN7 SEPTIN8 SERGEF SERPINB9 SERPINE3 SERPING1 SERPINH1 SERPINI1 SETDB2 SFI1 SFMBT2 SFTPD SFXN1 SGCZ SGSH SH2B2 SH3BGRL2 SH3PXD2A SH3TC2 SH3YL1 SHANK2 SHISA4 SHISA5 SHISA6 SHISA7 SHKBP1 SHLD2 SHOC1 SHROOM3 SHTN1 SIAE SIGMAR1 SIPA1 SIPA1L1 SIPA1L3 SIRT3 SIRT5 SKAP2 SKIC8 SKP2 SLC12A1 SLC12A2 SLC12A4 SLC12A9 SLC13A4 SLC14A2 SLC16A13 SLC16A14 SLC17A5 SLC18B1 SLC19A2 SLC19A3 SLC1A1 SLC1A2 SLC1A6 SLC22A2 SLC22A24 SLC22A4 SLC24A1 SLC24A3 SLC24A4 SLC24A5 SLC25A12 SLC25A14 SLC25A16 SLC25A17 SLC25A3 SLC25A41 SLC25A43 SLC25A45 SLC25A53 SLC29A4 SLC2A6 SLC31A1 SLC31A2 SLC35A1 SLC35B2 SLC35F1 SLC35F3 SLC35G2 SLC36A1 SLC38A4 SLC39A12 SLC39A8 SLC39A9 SLC41A2 SLC41A3 SLC43A2 SLC44A1 SLC44A2 SLC44A3 SLC45A1 SLC45A2 SLC45A3 SLC46A1 SLC46A3 SLC49A4 SLC4A2 SLC4A4 SLC50A1 SLC51A SLC5A11 SLC60A2 SLC66A3 SLC67A1 SLC67A2 SLC68A1 SLC6A11 SLC6A15 SLC71A2 SLC8A1 SLC8A3 SLC9A6 SLC9A7 SLC9B2 SLCO1A2 SLCO2B1 SLCO3A1 SLF1 SLIT2 SLITRK3 SMAD1 SMAD9 SMAP1 SMARCC1 SMCR8 SMG9 SMIM10L2B SMIM19 SMIM5 SMN2 SMOX SMURF2 SMYD3 SNAP25 SNX19 SNX22 SNX3 SNX31 SNX4 SOD1 SORCS2 SORCS3 SORL1 SOS1 SOS2 SOX13 SPACDR SPAG17 SPAG7 SPART SPATA22 SPATA2L SPATA7 SPATC1 SPATS2 SPDYA SPDYE1 SPICE1 SPIDR SPINDOC SPINK13 SPINK5 SPINK8 SPIRE1 SPIRE2 SPMIP2 SPMIP4 SPNS2 SPOCK2 SPOCK3 SPP1 SPR SPRED1 SPRED2 SPTB SQSTM1 SRCIN1 SREBF2 SRGAP1 SRGAP2B SRPK3 SS18L2 SSPN SSTR1 ST13 ST18 ST3GAL5 ST8SIA4 STARD13 STAT1 STEAP2 STIM1 STIP1 STK33 STMN3 STOML1 STPG2 STRBP STRN3 STS STX5 STXBP1 STXBP5L SUCLG2 SUCO SUGT1 SULF2 SUMF1 SUMF2 SUMO2 SUN1 SUN2 SUOX SUSD1 SVIP SWAP70 SYCE1L SYCP2 SYK SYN2 SYNDIG1 SYNGR2 SYNJ2 SYNPO SYNPO2L SYT16 SYT3 TAB2 TAC4 TACC2 TADA2A TAF6L TAF8 TAFA4 TAMM41 TANC2 TANGO2 TANGO6 TARS1 TBC1D14 TBC1D19 TBC1D25 TBC1D9 TBCK TBL2 TCAP TCN2 TCP11L2 TDRKH TDRP TEAD1 TECTA TEKT3 TENM1 TENM4 TENT2 TENT4B TERF1 TERF2IP TEX15 TEX2 TEX26 TEX29 TF TFB2M TFEB TGFB1 THEMIS THRAP3 THSD8 THY1 TIGD4 TIGD5 TIMM22 TIMM50 TIMM8A TIMP4 TIPRL TIRAP TJAP1 TJP1 TLE4 TLR2 TM7SF3 TMC2 TMC6 TMCC2 TMED1 TMED3 TMED9 TMEFF2 TMEM11 TMEM121 TMEM123 TMEM129 TMEM132C TMEM132D TMEM139 TMEM140 TMEM144 TMEM151A TMEM154 TMEM160 TMEM163 TMEM164 TMEM165 TMEM169 TMEM17 TMEM178B TMEM18 TMEM201 TMEM203 TMEM220 TMEM223 TMEM234 TMEM235 TMEM25 TMEM273 TMEM39A TMEM43 TMEM47 TMEM50A TMEM53 TMEM62 TMEM63C TMEM79 TMEM81 TMEM9 TMIGD3 TMOD1 TMPRSS11A TMPRSS11D TMPRSS11F TMTC2 TMX3 TMX4 TNFAIP8 TNFRSF10B TNFRSF14 TNIK TNKS TNR TOB1 TOB2 TOX2 TOX4 TPCN2 TPMT TPP2 TPPP TPR TPRN TPT1 TPTE2 TRABD2B TRAF3IP2 TRAF4 TRANK1 TRAPPC14 TRDMT1 TRERF1 TRIB1 TRIM13 TRIM14 TRIM2 TRIM33 TRIM37 TRIM7 TRMT9B TRNP1 TRPC1 TRPC3 TRPC5 TRPM6 TRPV3 TRPV4 TRPV5 TSEN15 TSEN2 TSGA10 TSPAN13 TSPAN4 TSPAN7 TSPOAP1 TSPYL4 TSR1 TSSK3 TSTD3P TTC12 TTC21A TTC28 TTC39B TTC39C TTC6 TTC7B TTC8 TTLL12 TTLL3 TTLL7 TTN TTPA TTYH2 TUB TUBB4A TUBB6 TUBGCP2 TUBGCP5 TUFM TUFT1 TUSC3 TXNRD3 TYRO3 TYSND1 UBA2 UBAC2 UBB UBE2B UBE2D3 UBE2E2 UBE2Z UBE3C UBL3 UBXN11 UCN UGT8 UNC13B UNC5B UNG USP18 USP24 USP28 USP3 USP54 USP6NL UTP23 VAT1L VAV2 VCF1 VEGFB VEZT VIPR2 VKORC1L1 VPS26A VPS26C VPS45 VPS50 VRK2 VSTM5 VSX1 VTI1A VWCE VXN WARS2 WBP2NL WDFY4 WDHD1 WDR11 WDR31 WDR54 WDR6 WDR64 WDR76 WDR77 WDR83 WDR91 WEE1 WFDC1 WHRN WIPF1 WNK1 WNK3 WNT7A WRN WSB1 WWP2 WWTR1 XPO1 XPO5 XPO6 XYLB XYLT1 YAP1 YEATS2 YIF1A YJEFN3 YPEL2 YTHDC1 YWHAG ZBBX ZBED4 ZBTB1 ZBTB20 ZBTB32 ZBTB44 ZBTB7C ZC2HC1A ZC3H11B ZC3H12B ZC3H13 ZC3HC1 ZCCHC17 ZDHHC16 ZDHHC20 ZDHHC22 ZDHHC24 ZFHX4 ZFP2 ZFP30 ZFP37 ZFP64 ZFP69 ZFPM2 ZGLP1 ZIM2 ZKSCAN1 ZKSCAN4 ZMAT3 ZMYM4 ZMYND8 ZNF132 ZNF135 ZNF14 ZNF155 ZNF157 ZNF18 ZNF214 ZNF233 ZNF235 ZNF24 ZNF248 ZNF254 ZNF257 ZNF280B ZNF281 ZNF326 ZNF329 ZNF33B ZNF350 ZNF397 ZNF41 ZNF423 ZNF43 ZNF433 ZNF438 ZNF44 ZNF440 ZNF441 ZNF45 ZNF462 ZNF490 ZNF491 ZNF518B ZNF529 ZNF536 ZNF559-ZNF177 ZNF562 ZNF563 ZNF566 ZNF587 ZNF609 ZNF627 ZNF644 ZNF669 ZNF674 ZNF676 ZNF69 ZNF714 ZNF721 ZNF726 ZNF730 ZNF74 ZNF75A ZNF76 ZNF79 ZNF793 ZNF823 ZNF836 ZNF85 ZNF850 ZNF883 ZNF98 ZNF99 ZNG1A ZNG1E ZNRF2 ZNRF3 ZP3 ZSCAN21 ZSWIM5

Column: 41467_2023_37437_MOESM18_ESM.xlsx-f_OPC_geneOverlaps-ADADvsCO
Caption: sAD, TREM2, and ADAD groups compared to controls (Supplementary Fig. 5 and Supplementary Datasets **15**)  Supplementary Dataset 15
Genes (310): ABT1 ACAN ACSM3 AGFG1 AIRIM ANKRD13D ANKS1A ARID1B ARID2 ARL10 ARL17B ASAH2B ASB6 ATG10 ATP6V1G1 ATXN3 B4GALT7 BCCIP BCLAF3 BEX3 BICRAL C10orf143 C11orf58 C2orf72 CACNB3 CASP6 CC2D1A CCDC106 CCDC157 CDC123 CDC25B CES2 CFAP221 CHAC2 CHCHD2 CHLSN CHTF18 CHUK CLP1 CNBD1 COG1 COL11A2 COL9A3 COQ5 COX7A2L COXFA4 CPB2 CRAT CSRNP2 CWF19L1 CXorf38 CYB561A3 CYRIB DCAF16 DDO DELE1 DENND6B DET1 DGCR2 DGCR8 DGKQ DMPK DNAJC11 DNAJC15 DPH7 EBNA1BP2 EDC3 EFTUD2 EIF2AK1 EIF2B4 EIF4B EIF4EBP1 EIF5AL1 ELOF1 ENTPD5 ENTR1 EPHX4 ERCC3 ETFBKMT EXOC3 EXOG EXOSC1 FAF2 FAM217A FBXL18 FRRS1L FUNDC1 GASK1B GBA2 GFAP GOLGA1 GPR158 GPR173 GPR34 GTF2IRD2B GTF3C2 GTPBP2 HACD3 HBB HDAC6 HDAC9 HEATR3 HECTD3 HELQ HESX1 HSF4 HTRA2 HTT IFT38 IFT54 ING4 ITGB8 JAKMIP2 JARID2 KIF3B KIFC3 KLHL42 KRTCAP2 LAMTOR2 LAS1L LINS1 LRR1 M6PR MARCHF2 MATCAP1 MCAT MCFD2 METRN METTL17 MFN2 MIGA2 MLXIP MON1B MORN1 MPV17L2 MROH1 MRPL27 MRPL45 MRPL54 MRPS18A MRRF MTERF3 MTFR1L MTRF1L MXI1 MYH3 NCBP2 NDUFAF1 NDUFB3 NDUFV1 NECAB3 NENF NFKBIL1 NKIRAS1 NKX2-2 NME4 NMRAL1 NOMO3 NSUN4 NUP54 ORC3 OS9 PABPN1 PARP2 PCSK7 PEX11G PFDN1 PFKFB4 PGAP6 PHC1 PHF19 PI4K2B PIERCE2 PIGG PILRB PLPP7 PM20D1 PNN POM121C PPFIA1 PPRC1 PRB2 PRKACB PRPF4 PRR3 PSG9 PTPN18 RABL2B RBM6 REL RFX3 RHPN2 RNF14 RNF170 RNPS1 RPL37A RPL7L1 RPS18 RPS26 RRP9 RWDD1 SAMD10 SAP30BP SAPCD2 SARM1 SART3 SCARF1 SCNM1 SDHB SEC24A SEC24C SELENOO SEPTIN1 SETD6 SGF29 SHFL SIDT2 SIN3B SLC25A33 SLC25A44 SLC35A2 SLC9A1 SLC9A5 SLX4 SMARCD2 SNF8 SNRNP200 SNRPC SNRPD1 SNX8 SPCS1 SPG21 SPHKAP SPSB2 SRA1 SRRT STEEP1 STK35 STRADB STRIP1 SUCLA2 SUGP2 SULT1A2 SUPT6H SUPV3L1 SYCE1 TAF1C TAF5 TAF5L TBL1XR1 TCF24 TEDC1 TFCP2 THRA THSD1 TIGD7 TIMM8B TMEM134 TMEM14A TMEM176A TMEM179B TMEM268 TMEM67 TMEM94 TMPRSS9 TOGARAM2 TRAPPC13 TRIB2 TRIP4 TRMU TSC2 TTI1 TTLL4 UBA7 UBE2O UBN1 UBP1 UBXN8 UGDH USP4 UTP6 VASH1 VOPP1 VPS18 VPS29 VPS52 VPS9D1 VSNL1 WDR46 WDR88 WDR90 WNT3 WSCD1 XRN1 ZCCHC18 ZFAND5 ZFP14 ZFP90 ZIK1 ZKSCAN3 ZMIZ2 ZNF26 ZNF282 ZNF30 ZNF396 ZNF428 ZNF513 ZNF530 ZNF565 ZNF77
